Paper: PMC7607862
Gene lists read by software from the paper's tables and supplementary files (Rummagene). Names were converted to human gene symbols, whatever the organism studied; row order is not kept.

Column: 13072_2020_Article_370.nxml--Gene
Caption: complex is distinguishable from BAF due to its incorporation of four unique subunits, ARID2, PBRM**1**  GBAF subunits and their species-specific homologs in mammalian development and diseaseBAF53aGLTSCR1BRD9BRG1BAF155BAF60aSS18
Genes (8): ACTL6A BICRA BICRAL BRD9 SMARCA4 SMARCC1 SMARCD1 SS18

Column: 13072_2020_Article_370.nxml--Mammalian_homolog
Genes (5): BICRA BRD9 SMARCA4 SMARCC1 SS18
